Paper: PMC8158160
Source: Rummagene, which extracts columns of genes from supplementary tables. Genes are given as human symbols even where the study used another organism, and not in the table's order.

Column: fonc-11-670138.nxml--Unnamed_0
Caption: metastasis associated RNAs (including 104 mRNAs, 19 miRNAs, and 16 lncRNAs) was established ( **Tables 1**)  Differentially expressed and metastasis associated mRNAs in ceRNA networkPPFIA3ACOT7ZKSCAN8SPAG4LMTK3PANX2RNF43PLEKHH1SRMSDSG2MROH6SORBS2MAPK8IP2TMEM64USP34SLC28A3TAOK1ZNF107NAPRTLCN12
Genes (20): SRMS TMEM64 SPAG4 SORBS2 LCN12 MAPK8IP2 PANX2 LMTK3 PLEKHH1 RNF43 MROH6 ZKSCAN8 TAOK1 SLC28A3 ZNF107 NAPRT USP34 DSG2 PPFIA3 ACOT7

Column: Table_1.xlsx-gene-Unnamed_0
Caption: Click here for additional data file
Genes (104): ZNF700 P3H3 CEP250 ACOT7 PSKH1 SHROOM4 ZNF441 INTS5 LCN12 OSBPL5 PLEKHH1 COL13A1 CNTRL HEATR5A BCAR1 R3HCC1 DSG2 VPS13A USP34 HSPA1L AP2A1 SORBS2 NFKBIL1 KLC2 ALAS2 ELF2 VPS51 IQGAP1 BRAT1 OTUD5 TAS1R1 PKN1 VWA5B2 OGFR ANKRD52 AHRR YLPM1 SCAF1 ZNF658 INPPL1 PANX2 VPS37C ZNF627 ZNF316 PKP4 ZNHIT2 SCYL1 ZNF502 ZKSCAN8 PHRF1 TNRC6A TAOK1 RNF43 LMF2 NCAPH2 MROH6 SPAG4 RRBP1 UNC45A LLGL2 RABEP2 TPRN ZNF107 PPFIA3 GAK SMARCD2 SLC12A7 DNAH8 SETSIP PWP2 SLC28A3 PKP3 ZNF35 TDP1 CIMAP1B PEX16 TTC34 DDX54 MAPK8IP2 GUK1 TNRC18 TMEM151B DGKQ SLC27A3 N4BP3 TMEM64 BCLAF1 KIF4B NAPRT MYH7B SRMS MAMLD1 INTS1 TJP1 RABL6 PKHD1L1 ZNF548 ATAD3A CC2D1A LMTK3 SHISA8 RPS6KB2 AP5Z1 TACC2
